Paper: PMC12336307
Source: Rummagene, which extracts columns of genes from supplementary tables. Genes are given as human symbols even where the study used another organism, and not in the table's order.

Column: 41598_2025_14782_MOESM1_ESM.xlsx-shRNA_sequences-Gene_Name
Genes (18): RBBP4, BRD4, ZBTB25, CPSF7, POLDIP2, HDAC3, CLP1, PCF11, CPSF1, RBM15, SLBP, WDR33, CSTF2, CD47, CPSF2, CPSF3, CPSF4, FIP1L1

Column: 41598_2025_14782_MOESM1_ESM.xlsx-sgRNA_sequences_for_2nd_screen-Gene_Name
Genes (96): SCAF8, DNALI1, CD47, DNAL1, MAPK9, HIF1AN, ADIPOR2, EXOC5, NXF2B, AVP, PTGER4, EXOC3, RAC1, NUDT21, RBM15, RBBP5, PRMT1, OGT, CENPQ, ATP6V0C, SETD5, ATP6V1B2, METTL3, MVK, KLC2, F8A3, SRD5A1, LSM11, RCC1, MED12, HDAC3, USO1, HEXIM1, SLBP, AAGAB, HNF1B, SSU72, PSMD10, PDHB, ATP6V0D1, RABGGTB, ATP6AP1, HEATR5B, VPS29, COPE, WDR17, PRKAR1A, SEC61B, ZNF771, ZC3H12D, GTF2H1, LTAP1, ATP6V1F, CIDEB, CARD8, IMMP2L, UBL7, PAGE5, AP2M1, ZBTB25, PKMYT1, PRKACA, PLA2G2D, LZTFL1, BRD4, AP2S1, SNX13, RABGGTA, AP2A1, PPP2R2A, HSD17B12, PCDHB14, UBA1, SRPRA, GGPS1, SLX4, ATP6V1D, UBE2M, OSBP, PIK3C3, CCDC124, ATP6V1C1, SRP19, CTDSP1, POLDIP2, ISG15, OPRD1, CLEC2A, ATP6V0B, ELF3, CDK9, SNAI1, ZNF260, RBBP4, VHL, TRAPPC5

Column: 41598_2025_14782_MOESM5_ESM.xlsx-CD47_surface_low_2nd_screening-id; 41598_2025_14782_MOESM5_ESM.xlsx-CD47_surface_high_2nd_screening-id
Genes (65): MAPK9, SNX13, ISG15, SRP19, CENPQ, OSBP, PSMD10, PIK3C3, SLBP, EXOC5, CCDC124, EXOC3, ZNF771, VPS29, AAGAB, ATP6V1D, ATP6V1B2, UBA1, SEC61B, CTDSP1, CLEC2A, ADIPOR2, SETD5, ATP6V0C, PRKAR1A, HEXIM1, LZTFL1, SRPRA, SCAF8, HEATR5B, ZBTB25, HSD17B12, RABGGTB, LSM11, DNAL1, AP2S1, BRD4, RBBP4, HIF1AN, OPRD1, NUDT21, PCDHB14, CIDEB, NXF2B, PRKACA, RBM15, PLA2G2D, SLX4, RCC1, CD47, PKMYT1, ATP6V1F, METTL3, HDAC3, UBE2M, SNAI1, AP2A1, PDHB, IMMP2L, MVK, COPE, RAC1, CARD8, SSU72, POLDIP2
